Paper: PMC7982429
Source: Rummagene, which extracts columns of genes from supplementary tables. Genes are given as human symbols even where the study used another organism, and not in the table's order.

Column: main.nxml--Kinase
Caption: selectivity profile also supports that 10h has achieved the desired selectivity. As shown in **Table 6**  Kinase selectivity profile of 10hAXLRetDDR2MetALKc-KitErk1Erk2JAK1JAK2JAK3CDK1CDK4CDK6
Genes (8): FGFR2, FGFR3, IGF1R, FLT1, FGFR4, EGFR, PDGFRB, KDR

Column: main.nxml--Kinase_1
Caption: selectivity profile also supports that 10h has achieved the desired selectivity. As shown in **Table 6**  Kinase selectivity profile of 10hAXLRetDDR2MetALKc-KitErk1Erk2JAK1JAK2JAK3CDK1CDK4CDK6
Genes (9): CDK6, AXL, ALK, CDK4, DDR2, JAK3, CDK1, JAK1, JAK2
